Paper: PMC4491260
Gene lists read by software from the paper's tables and supplementary files (Rummagene). Names were converted to human gene symbols, whatever the organism studied; row order is not kept.

Column: 12931_2015_238_MOESM1_ESM.docx-0-Gene_Symbol
Genes (5): CYP24A1, CYP27A1, CYP27B1, CYP2R1, GC
